Paper: PMC13707123
Gene lists read by software from the paper's tables and supplementary files (Rummagene). Names were converted to human gene symbols, whatever the organism studied; row order is not kept.

Column: v1.xml-TABLE_2-Gene
Genes (32): MCPH1, SOX5, FGF8, BBS2, PLD1, ALPL, FGFR3, KDM1A, EFTUD2, RARS2, COL4A1, OBSL1, PEX10, BBS1, TP63, TSC2, SNAP25, PKD1, SDHB, GREB1L, COL1A1, KMT2D, EPHB4, ZIC3, DUOX2, PTPN11, AGK, SLC12A1, AKT1, DNMT3A, CREBBP, FAM111A
